Paper: PMC8088697
Gene lists read by software from the paper's tables and supplementary files (Rummagene). Names were converted to human gene symbols, whatever the organism studied; row order is not kept.

Column: 40364_2021_288_MOESM1_ESM.xlsx-Sheet1-Unnamed_7
Caption: Regarding the difference in the mutational landscape between VEN-I and VEN-R (Supplementary Table **1**)  Additional file 1: Table S1. Differences in the mutational landscape between patients with VEN-I and VEN-R AML
Genes (27): RUNX1, DNMT3A, NRAS, IDH1, SF3B1, TP53, PTPN11, NPM1, TET2, ASXL2, SMC3, BCOR, PHF6, SH2B3, EZH2, ATM, FLT3, NF1, SRSF2, ASXL1, KIT, CREBBP, WT1, IDH2, KMT2D, STAT5A, CEBPA

Column: 40364_2021_288_MOESM1_ESM.xlsx-Sheet1-Unnamed_11
Genes (23): SF3B1, NPM1, SH2B3, STAT5A, KIT, ATM, IDH2, RAD21, EZH2, DNMT3A, PHF6, SRSF2, KMT2D, TET2, FLT3, WT1, FAT1, NF1, ASXL2, RUNX1, TP53, CEBPA, ASXL1
